Paper: PMC12853687
Gene lists read by software from the paper's tables and supplementary files (Rummagene). Names were converted to human gene symbols, whatever the organism studied; row order is not kept.

Column: 13072_2025_650_MOESM3_ESM.xlsx-control-Molecule; 13072_2025_650_MOESM3_ESM.xlsx-hypo_LOF-Molecule; 13072_2025_650_MOESM3_ESM.xlsx-hyper_LOF-Molecule; 13072_2025_650_MOESM3_ESM.xlsx-hypo_GOF-Molecule; 13072_2025_650_MOESM3_ESM.xlsx-hyper_GOF-Molecule; and 4 more
Genes (1293): NR1I2, HOXD13, ZNF222, IRF5, ZHX2, CBX6, MXD1, ATOH1, GPSM3, ZXDB, ZNF496, USP49, MAX, HOXD9, ELF2, KLF1, ZNF354A, ZNF750, CDC5L, RPA2, SNAPC4, BRD4, ZNF587, NR2C1, CHD2, ZNF615, ZNF711, MYH11, ZNF487, HDAC2, KDM6A, ILF3, FAM120C, DDX20, NFYB, ZFP42, ZNF155, ELL, ZNF624, DMAP1, ISL2, BRD3, RAC3, ZNF384, HOXC11, IRF2, MYNN, ZNF623, MAML3, CAMTA2, ZNF439, PYGO2, ZNF112, SP4, PEF1, POU2F2, BRD9, RNGTT, HDAC8, ZBTB4, MAP2K1, KDM2B, GATA2, ZNF324B, ZNF695, RFX5, NCOR1, ERCC6, CASP8AP2, GZF1, EPOP, ZNF550, HOXB6, MLLT3, SUMO3, INTS11, NFXL1, ZNF197, DBP, SOX9, NOMO1, SMAD2, BMAL2, IKZF1, U2AF2, NPAT, DLX2, WDHD1, TRIM25, BRD1, ZNF530, AFF4, ZNF573, CREB3L2, KLF11, CREB1, HOXD4, MAZ, ZMYND11, HDAC4, ZNF580, UBTF, XBP1, ZNF214, BCLAF1, ZNF165, HINFP, ZNF302, SNAI2, NFATC1, KLF9, ELF1, ATRX, ZNF585B, MIER1, ZNF654, ZNF445, ETV1, ZNF564, HECTD1, ORC2, KDM5C, RFX3, CDX2, YBX3, ZNF287, ZNF543, CAVIN1, CC2D1A, HOXA4, LHX5, GTF2IRD1, U2AF1, PRH2, ZNF419, UBP1, GTF3C1, SIX1, XRCC3, TP63, FOSL1, NCOA1, ZNF547, ZNF44, YAP1, CHD4, CCND2, ZXDC, RXRB, PCGF5, ZNF621, MBD3L2, NKX6-1, GRHL1, TET3, ZBTB49, ZFP37, TERF1, EZH2, STAG2, BBX, ZBTB16, ZNF525, TOE1, NFAT5, ZC3H8, STAT3, LYL1, SOX15, L3MBTL4, CD74, GLIS2, FOXP3, ZNF333, HAND1, USP7, PHF8, SNAI1, SLC22A2, ZNF18, MEF2D, ATM, ZNF880, NR3C1, SMARCB1, SRSF1, FOXG1, ZNF527, ATF1, HOXD11, ZNF528, KLF16, TBXT, SETBP1, NKX3-1, PAF1, CLOCK, STAT5B, ZNF383, STAG1, IRF4, HOXB7, CHAF1B, PRDM1, RUNX3, ZFP1, IRF3, MIXL1, ZNF483, TARDBP, STAT6, STAT4, JUNB, ZNF343, HOMEZ, ZSCAN26, GABPB1, SOX4, TRIM24, DYNLL1, ASXL1, ARRB1, ZNF592, RAD51, NCAPG2, ZNF317, ZNF257, CHD8, ZNF610, ZNF24, MXI1, MED12, ERG, ZBTB17, ZNF85, DNMT3B, POLI, NFE2L3, TEAD4, NSMF, ZNF84, MIER2, PIAS4, DMRT2, TRRAP, HMG20A, RLF, ZNF518A, PIAS2, OGDH, PTPN11, TAF7, LMTK3, ELF4, CDK6, ZMYM3, SQLE, ZNF148, ZNF605, HIVEP3, GMEB1, HIF1A, ZFP69B, ZNF558, NR1H2, ZNF486, SOX5, ELK3, KDM5B, ZNF7, RCOR1, HMG20B, SFMBT1, LMO2, ZNF320, ZNF10, ZBTB7B, POLR3G, MZF1, FOXP2, ZNF354B, MYBL2, NCAPG, ZNF749, MTOR, NEUROG2, PHF6, FOXO3, MTA2, ZNF324, PSMD1, ZNF382, ZFP90, BANF1, CDK7, LDB1, SIX5, ZFX, TCF21, TBX1, ZNF524, GPS2, ESR1, ZNF765, EYA1, ZNF17, RUNX1T1, SREBF2, ZNF75D, ZNF613, ARID4B, PSIP1, NCOA4, SP3, ZNF782, ZKSCAN5, UBN1, VRK1, MYOG, ZFP3, FOXR2, E2F5, FOXJ2, CREB3L4, RAG2, MBD1, PTBP1, CBX1, CHD1, TERT, ZNF154, ZNF627, ZMYND8, CEBPB, ETV4, FUS, ZEB2, POLR3D, SNAPC2, ZNF768, ERF, ZNF708, ARNT2, HOXB2, TCF3, ZNF263, CDKN1B, FOXH1, ZNF418, PCGF1, FOXF2, ZNF100, TRIT1, GTF2F1, SIRT6, PBXIP1, HDAC1, ZNF534, ZNF175, TCF7, TFE3, PHF2, ASF1A, FLI1, E2F7, ZBTB11, ZNF701, NOMO3, ZBTB1, HBP1, ZNF639, DDX5, ZIM2, ZNF75A, NELFA, MIER3, DOT1L, LHX4, BARHL1, CTCF, MMP8, ZNF182, KLF10, CREM, ANGPTL2, PLRG1, BRF2, ZBTB24, JARID2, TOX4, ZNF184, SMAD4, DUX4, ZNF212, ARNT, USF1, ZNF785, ZNF764, KLF6, TEAD1, ZNF395, GOPC, ZNF662, EWSR1, PHF20, ZNF267, ATF2, PPP1R10, ZNF223, ZNF304, ZNF823, ZBTB40, LCORL, ESR2, INTS13, RYBP, ZNF480, IRF9, RIOX2, NUTM1, CBFB, ZBTB20, ZNF101, ZNF169, RAD21, PCBP1, ESRRA, KHSRP, MAPK1, RBL1, MXD3, BCL6, NFIB, RARA, APOBEC3B, SKI, TWIST1, HNF1B, SPDEF, GTF2I, CHAMP1, ZNF585A, E2F1, ZNF331, SPI1, POU5F1, KDM1A, ZNF81, MBD4, SRF, DPF2, ZBTB44, ZNF429, ZNF493, CDC73, ZNF492, KDM4B, ZNF189, SP140, MAFF, RXRA, NANOG, ZNF425, NR5A1, RBM17, HNRNPUL1, ZZZ3, ZNF217, SOX10, STAT1, KDM6B, MMUT, ZNF491, CHD7, GATA3, HES4, RNF2, FERD3L, RBPJ, NFIA, ZBTB48, ZNF138, SOX13, MYB, ZNF74, HOXC13, TNMD, ZNF284, ZNF280D, HSF1, PREP, BAHD1, RUNX1, ZNF791, ZNF398, SYNE1, DMRT1, FANCD2, STAT5A, PARP1, MCAT, ALX4, MGA, ZNF318, WRN, JMJD6, MECP2, ELF3, ZNF766, PHB2, CARM1, SCRT2, RB1, ADNP, FLII, GLI2, ARID2, ZNF335, YY1, TCFL5, TBX3, SAP130, YY2, ZNF274, UHRF2, SQSTM1, TBP, BCL11A, SIN3B, ZNF540, ZMYM2, KAT2B, APOL2, PPARD, ZNF273, ZKSCAN2, HOXA9, AHR, ZNF93, ZNF423, NR4A2, PAX7, ZNF16, ZNF254, PCGF6, OGT, ZNF414, DLX4, MED1, MXD4, SMC1A, ZNF76, TASOR, GATA4, EGR2, CTCFL, ELK1, OTX2, TFAP4, ZNF441, ZNF350, PHOX2B, MRE11, SMAD1, PKNOX1, MBD2, HNRNPL, SUMO1, POU2F1, ARID3B, TP73, EBF1, CBX2, NFKB2, HHEX, CHD5, ZNF667, BCOR, ETV5, GABPA, ZBTB10, ZNF792, SLC30A9, MBD3, TP53, ISL1, CASZ1, ZNF181, ZNF432, MECOM, NFKB1, AHCTF1, SIN3A, MYF5, POLR2H, LMNA, ZBTB39, IRF1, FOXC1, SETDB1, ETV6, FOXM1, POLR3GL, NFIL3, METTL14, ZBTB26, HDAC3, ZNF79, PBX1, FOXD2, ASCL2, BRD7, ELL2, TBX5, ID3, HDGF, AQP1, ZNF687, ZNF19, MEIS3, ZNF141, KLF4, ZNF33A, TRIM22, DNMT3A, FOXN3, ETV7, ZNF433, ZNF334, ZNF570, CNOT3, NR0B1, ZNF626, LMX1B, EPAS1, LIN9, MEIS1, ZNF132, BRPF3, ZNF843, ZNF514, NKRF, NR4A1, ZNF671, ZFP41, KLF15, MEIS2, WDR5, L3MBTL2, HEXIM1, MSC, ZSCAN2, ZNF600, PRDM4, SP1, FOXA1, HJURP, MBTD1, KMT2B, MBTPS2, RFX2, HES2, HNF4G, NFATC2, ZEB1, TAT, ZNF692, ARID1B, INTS3, NAT9, TFDP2, MSX2, SMC4, CUX1, MYOD1, ZNF618, ZNF512B, ZFP57, ZNF799, ID2, ZFAT, TCF12, ZNF431, NUP98, EOMES, INO80, DYRK1A, ZNF860, SOX17, ZNF2, AGO2, ZNF581, ZNF566, HOXD1, MEF2B, COPS2, GRIP1, NEUROD2, SNRNP70, CREB3L1, ZNF582, FOXO4, GPN1, PROX1, TDRD3, CBX5, HOXC6, LEO1, HAND2, LARP7, JMJD1C, BTF3, NFIC, PBX3, ZNF506, OVOL2, RELA, PRDM5, E2F8, SP2, SSRP1, RBL2, ZNF140, DEK, ORC1, MLXIP, CTBP2, ING2, ZNF793, ELF5, BHLHE40, ZNF777, WDR11, GRHL3, TFAP2C, STAT2, SNIP1, ZNF416, KLF3, JDP2, GFI1, FOXO1, ZNF45, SP7, RAX2, EZH1, ZNF404, ZNF652, ZBED1, TOP2B, ARID5B, HIVEP1, GATA6, PRAME, EHMT2, ZNF790, SP5, CXXC1, ZNF786, SALL4, FOXK2, RBFOX2, TCF4, HBZ, RARG, ZNF264, CDK8, DIABLO, MCM7, ZNF552, CDCA2, MAF, PRDM9, IKZF2, ELK4, ZNF674, ZNF716, CEBPD, GATAD2A, NR2C2, NFE2, GUCY1B1, ZNF202, ARID3A, KAT7, PSMC4, TFEB, ZNF747, ATF7, ADNP2, WT1, TAF3, SOX11, CENPA, HOXC8, FEV, SPIN1, ZNF714, POLR2B, SMAD5, SPIB, ZNF248, SMARCA1, TSC22D4, REST, ASH2L, CBX7, FOXA3, E2F4, ZIC2, KLF5, FOXQ1, CTDP1, SUPT5H, ZNF69, PATZ1, ZNF26, ZNF649, REPIN1, HOXC9, ZNF77, ZNF776, KAT5, METTL3, ASH1L, ZBTB33, BACH2, NCOA3, TFAM, TCF7L2, BARX2, TFAP2A, ZNF616, ZNF562, ZNF484, DRAP1, ZNF440, INSM2, NONO, NRAS, ATF4, KDM5D, PPARG, CENPT, HEYL, ZNF780A, ZNF366, ZNF485, ZGPAT, LMO1, VEZF1, TFDP1, ZKSCAN3, NOTCH1, BCL3, KMT2C, ZNF529, SRPK2, L3MBTL3, ZNF250, MYCN, CREB3, EP300, HOXA6, ZNF25, ZSCAN5C, BMAL1, NKX2-2, SREBF1, FBLIM1, LMNB1, MAFB, ZNF281, RUVBL1, KMT2A, RFX7, SUMO2, RORA, ZNF557, POU2AF1, HOXA5, SKIL, GLIS3, ZNF316, BPTF, SOX6, ZNF211, HNF4A, MORC2, ZNF92, ETS2, ZNF283, NR2F6, GMEB2, GRHL2, NBN, KDM4A, NEUROG3, ZSCAN9, ZNF454, ZFHX2, MANEA, PRKCQ, QRSL1, LHX2, DLX1, MAFK, YEATS4, GLI1, OSR2, NRF1, GTF3C2, TEAD2, ZBTB8A, GFI1B, HOXB5, MEF2C, ZNF235, DNMT1, ZNF680, ZNF394, GLIS1, ZNF567, ZNF410, CD59, AFF1, ZNF417, ZIM3, ARID1A, ZNF48, OGA, ZNF783, GATAD1, PTTG1, TRIM33, NFYC, PRDM14, RAG1, FOSL2, ZSCAN5A, BRF1, KLF17, POU3F2, TTF1, CIITA, ATF7IP, RUNX2, EGR1, CBX4, HOXB13, ZNF180, LEF1, NCOR2, CREBBP, SLURP1, ZNF23, MED26, SMC3, MLX, SMARCC2, MITF, FOXK1, ZNF571, CSDE1, PGR, ZNF3, THAP4, BCL6B, ZNF195, TBL1Y, ZNF341, LMOD1, HOXA11, POLR2A, ZNF778, ASCL1, ZNF225, OTX1, JUND, ZNF300, ZNF236, ZNF479, ZNF675, USF2, BACH1, RFX1, ZNF346, NKX2-5, SMARCA2, PAX5, ZNF488, ZNF641, KAT8, ZNF33B, EED, ZNF34, ZNF644, PSMB5, POLB, CHAT, GLI3, VDR, KLF13, TLE3, RBCK1, NFATC4, EMX1, HIRA, TRIM28, RFXANK, ZNF519, TBX21, TNF, ZFHX3, XRN2, ZNF589, ING5, RBBP5, HOXB4, TCF7L1, ZNF443, EMSY, GTF2B, ATF5, SDS, NFE2L1, DPPA3, RERE, ICE2, PBX2, CHD3, ZNF789, SMARCA5, CTNNB1, ZNF207, NKX2-8, CTBP1, MLLT1, ZIK1, POLR3A, ZNF460, FOS, ZNF468, ZNF430, CRY1, TET2, ETS1, BATF, CEBPZ, DPF1, MEF2A, DR1, ZBED4, ZFHX4, NIPBL, FOXA2, HOXB8, ZNF174, MYF6, ZMIZ1, SON, BARX1, THRB, ZNF337, NR3C2, FOXP1, NCAPH2, CDK2, ZNF285, AR, ZNF555, HOXA10, ZNF706, NFATC3, ZFP2, ICE1, E2F2, JUN, SRCAP, TAF1, EGFR, AGO1, KCMF1, PRDM10, ZBTB2, BATF3, ZNF875, ZNF224, POLR1A, ZNF560, NR5A2, PGBD5, DBT, DIDO1, HLF, GREB1, RBP1, HOXA1, SUZ12, TGIF2, KMT2D, ZNF501, ZNF740, HES1, NKX2-1, CDK9, EPC1, ZNF438, NFRKB, SUPT20H, NEUROD1, RBM22, THAP11, ZNF71, ZNF473, ZNF805, RBAK, PAX6, SIX2, HMGB2, APC, MYBL1, PRKDC, ZHX1, INTS12, ZNF83, BRCA1, EP400, IRX3, MCM3, ZNF629, DDX21, TMED7, HESX1, ATF3, MTA3, ZNF682, HOXA2, PIAS1, PPFIBP2, CBX8, ZFP64, EHF, ZNF30, MNT, ZNF12, E2F6, ZNF282, HDAC6, ZNF597, KAT2A, MSX1, PRDM6, KDM4C, PLAG1, ZNF205, KDM3B, NFE2L2, SETX, GTF3C5, ZKSCAN8, HCFC1, DEAF1, ZNF407, HNF1A, NFKBIA, YBX1, GATAD2B, HSF2, NR2F1, DLX6, ZNF143, TOP1, BANP, HOXA7, MYC, MEN1, ZNF681, ZNF157, KDM5A, ZFP69, ZNF28, TEAD3, MPHOSPH8, HSF4, ZNF619, ZSCAN18, TERF2, SMAD3, AUTS2, CEBPA, ZNF611, DDIT3, FOSB, CTR9, PML, SRPK1, ZSCAN5B, ZNF548, SMCHD1, SOX2, ZNF549, ZNF532, MDM2, KDM3A, PITX1, ZNF736, BRD2, GATA1, BCL11B, NR2F2, MTF1, ZNF808, CD14, BDP1, POLD3, HLTF, MRTFA, SOX3, SATB1, EPCAM, PPARGC1A, NELFE, MTA1, AEBP2, ZNF239, CBFA2T2, ZBTB7A, ZNF879, TFCP2, ZNF891, ZNF614, SETD1A, PPARA, CBX3, CDX1, TFF2, SMARCA4, BMI1, ZFP14, ZNF658, TAL1, PCGF2, ZNF507, ZNF124, SMARCE1, ZNF136, NFYA, HSPA9, ZNF584, ZNF669, SPRR2A, ZKSCAN1, SMARCC1, SCML2, E2F3, NSD2, PAX8, PDX1, DMC1, RCOR2, ZSCAN29, RING1, LHX6, UBE2I, ZNF561, ZNF114, CBLL2, ZBTB21, ZNF311, MAFG, ZNF707, IFNB1, HOXA13, NUP153, CBFA2T3, HMBOX1, MIF, RELB, ZNF266, CDK12, HEY1, ID4, LHX3, WWTR1, SFPQ, ZNF8, SSU72, HOXB1, ZNF620, ZNF442, CEBPG, NHLH1
